Gene lists read by software from the paper's tables and supplementary files (Rummagene). Names were converted to human gene symbols, whatever the organism studied; row order is not kept.

Genes (10): DDX60, DHX36, DHX9, EIF2AK2, IFI16, IFIH1, LRRFIP1, NLRP3, NOD2, ZBP1
Column: viruses-05-00470.pdf-2-Unnamed_0

Paper: PMC3640511
